Paper: PMC8038441
Gene lists read by software from the paper's tables and supplementary files (Rummagene). Names were converted to human gene symbols, whatever the organism studied; row order is not kept.

Column: ijms-22-03752.nxml--Unnamed_0
Caption: ZNF71 isoforms with stromal and immune infiltration scores in patient tumors is provided in **Table A4**  Correlation of the expression of EMT markers and ZNF71 isoforms with immune scores and stromal scores quantified with ESTIMATE in NSCLC tumors (n = 197)ZEB1VIMFN1CD24CDH1CLDN7CTNNB1DDR1EPCAMESRP1ESRP2KRT8KRT19RAB25ZNF71 overallZNF71 KRABZNF71 KRAB-less
Genes (14): CD24, CDH1, CLDN7, CTNNB1, DDR1, EPCAM, ESRP1, ESRP2, FN1, KRT19, KRT8, RAB25, VIM, ZEB1
